Gene lists read by software from the paper's tables and supplementary files (Rummagene). Names were converted to human gene symbols, whatever the organism studied; row order is not kept.

Genes (7): MTF2, JARID2, EED, PHC1, SUZ12, RNF2, EZH2
Column: v1.xml-Table_1-IP

Paper: PMC8966356
